Paper: PMC13691101
Source: Rummagene, which extracts columns of genes from supplementary tables. Genes are given as human symbols even where the study used another organism, and not in the table's order.

Column: 41467_2026_77756_MOESM4_ESM.xlsx-Figure_2-Batch-Corrected_Data; 41467_2026_77756_MOESM4_ESM.xlsx-Figure_2-Batch-Corrected_Data_1
Genes (6): CXCL1, IL10, IL2, IL4, IL5, IL6

Column: 41467_2026_77756_MOESM4_ESM.xlsx-Figure_5-Glycosyltransferase_genes
Genes (200): A3GALT2, A4GALT, A4GNT, ABO, ALG1, ALG10, ALG10B, ALG11, ALG12, ALG13, ALG14, ALG1L2, ALG2, ALG3, ALG5, ALG6, ALG8, ALG9, B3GALNT1, B3GALNT2, B3GALT1, B3GALT2, B3GALT4, B3GALT5, B3GALT6, B3GALT9, B3GAT1, B3GAT2, B3GAT3, B3GLCT, B3GNT2, B3GNT3, B3GNT4, B3GNT5, B3GNT6, B3GNT7, B3GNT8, B3GNT9, B4GALNT1, B4GALNT2, B4GALNT3, B4GALNT4, B4GALT1, B4GALT2, B4GALT3, B4GALT4, B4GALT5, B4GALT6, B4GALT7, C1GALT1, CHPF, CHPF2, CHSY1, CHSY3, COLGALT1, COLGALT2, CSGALNACT1, CSGALNACT2, DPM1, EOGT, EXT1, EXT2, EXTL1, EXTL2, EXTL3, FUT1, FUT2, FUT3, FUT4, FUT5, FUT6, FUT7, FUT8, FUT9, GALNT1, GALNT10, GALNT11, GALNT12, GALNT13, GALNT14, GALNT15, GALNT16, GALNT17, GALNT18, GALNT2, GALNT3, GALNT4, GALNT5, GALNT6, GALNT7, GALNT8, GALNT9, GALNTL5, GALNTL6, GBGT1, GCNT1, GCNT2, GCNT3, GCNT4, GCNT7, GLT1D1, GLT6D1, GLT8D1, GLT8D2, GXYLT1, GXYLT2, GYG1, GYG2, GYS1, GYS2, HAS1, HAS2, HAS3, LARGE1, LARGE2, LFNG, MFNG, MGAT1, MGAT2, MGAT3, MGAT4A, MGAT4B, MGAT4C, MGAT4D, MGAT5, MGAT5B, OGT, PIGA, PIGB, PIGM, PIGV, PIGZ, POFUT1, POFUT2, POFUT3, POFUT4, POGLUT1, POGLUT2, POGLUT3, POMGNT1, POMGNT2, POMT1, POMT2, PYGB, PYGL, PYGM, QTGAL, QTMAN, RFNG, RXYLT1, ST3GAL1, ST3GAL2, ST3GAL3, ST3GAL4, ST3GAL5, ST3GAL6, ST6GAL1, ST6GAL2, ST6GALNAC1, ST6GALNAC2, ST6GALNAC3, ST6GALNAC4, ST6GALNAC5, ST6GALNAC6, ST8SIA1, ST8SIA2, ST8SIA3, ST8SIA4, ST8SIA5, ST8SIA6, STT3A, STT3B, UGCG, UGGT1, UGGT2, UGT1A1, UGT1A10, UGT1A3, UGT1A4, UGT1A5, UGT1A6, UGT1A7, UGT1A8, UGT1A9, UGT2A1, UGT2A2, UGT2A3, UGT2B10, UGT2B11, UGT2B15, UGT2B17, UGT2B28, UGT2B4, UGT2B7, UGT3A1, UGT3A2, UGT8, XXYLT1, XYLT1, XYLT2
